Gene lists read by software from the paper's tables and supplementary files (Rummagene). Names were converted to human gene symbols, whatever the organism studied; row order is not kept.

Genes (52): BAG3, NSUN6, SGCD, SCN3B, XPC, TNNI3, FKTN, SCN5A, KCNJ5, KCNH2, NKX2-5, DSG2, TPM1, CACNA1C, TMEM43, ANK2, DSC2, TTR, MYH7, PDLIM3, JUP, SCN1B, GATAD1, DTNA, NEXN, PRKAG2, DMD, PKP2, TTN, MYPN, RYR2, JPH2, CACNB2, LAMA4, CSDE1, VCL, AKAP9, LDB3, CSRP3, CASQ2, ILK, MYLK2, TNNT2, RBM20, NEBL, MAP2K2, KCNQ1, KCNE1, ANKRD1, MYBPC3, ACTN2, DSP
Column: pone.0180056.s002.xlsx-Sup_Table_2-Gene
Caption: resolve the inconsistent evidence provided from other resources, such as ClinVar, as summarized in **S2 Table**  List of variants with high and moderate impact on function.(XLSX)  Click here for additional data file

Paper: PMC5509116
